Gene lists read by software from the paper's tables and supplementary files (Rummagene). Names were converted to human gene symbols, whatever the organism studied; row order is not kept.

Genes (6): BRD1 BRD2 BRIP1 BCL7A SMARCA2 BCL7B
Column: 41467_2024_45250_MOESM1_ESM.pdf-0-Unnamed_17

Paper: PMC10830565
